Source: Rummagene, which extracts columns of genes from supplementary tables. Genes are given as human symbols even where the study used another organism, and not in the table's order.

Genes (13): IKZF1, SOS1, JAKMIP1, MYO1F, ENTREP1, CDH18, PSG7, TTC34, SYT15, STPG4, HS3ST2, ANKRD30BL, IPO9
Column: 12935_2020_1137_MOESM1_ESM.doc-0-Gene
Caption: oncogenic role of USP22 in gastric cancer, we performed a ChIP-seq assay and found **1**  Additional file 1: Table S1. Genes with differential expression in USP22-overexpressing SGC7901 vs. control cells

Genes (14): JAKMIP1, HS3ST2, ANKRD30BL, SOS1, GAPDH, MYO1F, STPG4, TTC34, PSG7, IKZF1, CDH18, ENTREP1, SYT15, IPO9
Column: 12935_2020_Article_1137.nxml--Gene
Caption: Amplification was performed using a SYBR master mixture (Takara, Japan) and gene-specific primers (Table **2**)  Primers for quantitative real-time PCRGAPDHSOS1ANKRD30BLJAKMIP1CDH18GUSBP1FAM189A2C2orf61IKZF1TTC34LINC01057IPO9SYT15HS3ST2LOC440434MYO1FPSG7

Paper: PMC7011508
